Paper: PMC7583959
Gene lists read by software from the paper's tables and supplementary files (Rummagene). Names were converted to human gene symbols, whatever the organism studied; row order is not kept.

Column: ijms-21-07323.nxml--Gene_Symbol
Caption: Biologically significant major genes related to CC are summarized in **Table 2**  Major functions of important prognostic genes related to CCAURKBBCL2CDC45CENPHCKAP2DNA-PKDUOX1E2F1NOVA1ORC1PCNARSERINC1SLBPSPTBN1TOM1L1VEGFA
Genes (14): CDC45 NOVA1 E2F1 TOM1L1 AURKB BCL2 SPTBN1 ORC1 DUOX1 CENPH SLBP SERINC1 VEGFA CKAP2
